Paper: PMC8631626
Source: Rummagene, which extracts columns of genes from supplementary tables. Genes are given as human symbols even where the study used another organism, and not in the table's order.

Column: pgen.1009912.s007.xlsx-Sheet1-Supplemental_Table_1_RNA_binding_proteins_identified_through_eCLIP_as_binding_the_3_UTR_of_SERPINA1
Caption: binding proteins may have a role in regulating SERPINA1 mRNA or A1AT expression [37–39] (**S1 Table**)  RNA binding proteins identified through eCLIP as binding the 3’UTR of SERPINA1(XLSX)  Click here for additional data file
Genes (7): AKAP1, ILF3, LARP4, PCBP1, PCBP2, QKI, SND1

Column: pgen.1009912.s008.xlsx-March3-21_RBPsfromENCODE_signif-Gene; pgen.1009912.s008.xlsx-Sheet1-Supplementary_Table_2_RBPs_with_significant_shRNA_distal_ratio_change_and_corresponding_differential_expression_in_COPD_from_LTRC_data
Caption: control and DEFC. Numerical data used to create Fig 5A is also provided in **S2 Table**  RBPs with significant shRNA distal ratio change and corresponding differential expression in COPD from LTRC data.(XLSX)  Click here for additional data file
Genes (33): AATF, AUH, CIRBP, CSTF2, DDX3X, DKC1, EIF3D, ETF1, HNRNPA0, HNRNPLL, HNRNPU, HSPD1, IGF2BP3, MATR3, NCBP2, NELFE, PABPC4, PCBP1, PTBP1, PUM2, QKI, RACK1, RBM25, RBM27, RECQL, RPS5, SERBP1, TIA1, TIAL1, UCHL5, UPF2, YBX3, ZNF622
